Paper: PMC11647738
Gene lists read by software from the paper's tables and supplementary files (Rummagene). Names were converted to human gene symbols, whatever the organism studied; row order is not kept.

Column: JHA2-5-1370-s001.docx-0-Supplementary_Table_S1_Gene_panel_for_targeted_sequencing
Genes (13): BCOR, BCORL1, CEBPA, CUX1, DNMT3A, ETV6, EZH2, IKZF1, PHF6, RAD21, RUNX1, STAG2, ZRSR2

Column: JHA2-5-1370-s001.docx-0-Supplementary_Table_S1_Gene_panel_for_targeted_sequencing_1; JHA2-5-1370-s001.docx-1-Supplementary_Table_S2_Exon_coverage_for_hotspot_genes
Genes (28): ASXL1, BRAF, CALR, CBL, CSF3R, FBXW7, FLT3, GATA2, GNAS, IDH1, IDH2, JAK2, KIT, KMT2A, KRAS, MPL, MYD88, NOTCH1, NPM1, NRAS, PTPN11, SETBP1, SF3B1, SRSF2, TET2, TP53, U2AF1, WT1
